Paper: PMC10899210 (part 17 of 25)
Source: Rummagene, which extracts columns of genes from supplementary tables. Genes are given as human symbols even where the study used another organism, and not in the table's order.

Column: 41537_2024_439_MOESM2_ESM.xlsx-Supplementary_Data_File_S8-Unnamed_1285
Genes (25): ASIC3, ATP2B2, BEND5, BPTF, CDK19, FBLN2, KIF21A, MAGI2, MEF2B, MIEF1, MIMS2, MOSMO, MUSTN1, NADK2, NELFA, NLGN4X, NTN1, PLXNA2, SLC41A1, SRGAP2B, ST8SIA3, TBP, THBS4, TRAF5, ZW10

Column: 41537_2024_439_MOESM2_ESM.xlsx-Supplementary_Data_File_S8-Unnamed_1286
Genes (28): AADAT, ADCY6, ASAP3, BLOC1S4, CACNA2D1, DISP3, EFHC1, EIPR1, IFT22, KCNQ2, MAPK8, NEBL, PELI3, PPP4R3A, RAE1, RASGRF1, RRAD, SDS, SEC61A2, SEMA4G, SIVA1, SPACA9, SRRM4, UBE2T, USP4, WDCP, WDR46, ZDHHC11B

Column: 41537_2024_439_MOESM2_ESM.xlsx-Supplementary_Data_File_S8-Unnamed_1287
Genes (23): ARHGEF10L, BCAM, CD8A, CNOT9, CYFIP1, DLG3, EDNRA, ENKD1, FABP7, FAM171A2, GAD2, HEY1, HLF, LRRC20, NELFCD, PCOLCE, PSMC1, RAB23, RASL12, SNRNP70, SPACA6, SV2B, WAPL

Column: 41537_2024_439_MOESM2_ESM.xlsx-Supplementary_Data_File_S8-Unnamed_1288
Genes (33): ACAT2, AK4, ARHGEF25, AS3MT, DTX1, GNB5, GRK3, GTF2IRD1, HEG1, HLA-DRB5, ITGA1, KIAA1549, MAL2, MAP4K2, ME1, MSANTD3, MYO1B, NDP, NEURL1, NOTCH3, NR2F6, PDGFRB, PLS3, POU6F1, RMP64, RPP25, SEC14L2, SLC52A2, SSX2IP, STX5, SUMF2, TLN2, TRO

Column: 41537_2024_439_MOESM2_ESM.xlsx-Supplementary_Data_File_S8-Unnamed_1289
Genes (24): ABCG2, ANKRD65, ASCC1, CNTN2, CSF3R, DERL1, DIPK1B, FBLL1, HSPA8, KIF4A, MDFI, NEO1, NPR3, PDGFRB, PHTF1, PLPP2, PPP1R1A, PTP4A3, S100A9, SLC52A2, SLC68A1, SPRED1, ST3GAL5, TLCD3B

Column: 41537_2024_439_MOESM2_ESM.xlsx-Supplementary_Data_File_S8-Unnamed_1290
Genes (23): AKT3, ALPL, AMN, ANKRD65, ARHGAP20, ATXN2, C1orf21, CHMP7, CRTAC1, DUSP14, ECE2, EDNRB, GLRB, MYH11, MYOD1, NUDT10, PABPC5, PLPP1, RAPGEF3, RBSN, S100A6, STOX2, SYNJ1

Column: 41537_2024_439_MOESM2_ESM.xlsx-Supplementary_Data_File_S8-Unnamed_1291
Genes (27): AFAP1L2, AMN, BCR, CCN2, CDH10, CENPE, CPNE7, ELOVL4, EPS8L2, ESR1, GCA, GNG5B, GTF2B, HOMER2, LAMB1, LGI1, NEU1, PLA2G4B, PTPRM, RASGRP3, RSU1, SEC14L2, SHCBP1, STXBP6, SUGP1, SYT12, TNFRSF6B

Column: 41537_2024_439_MOESM2_ESM.xlsx-Supplementary_Data_File_S8-Unnamed_1292
Genes (26): ACBD7, ARHGAP39, C1orf216, CBX4, CHD5, DYRK1B, FBLL1, GOLGA7B, GON7, IFT22, ISOC1, KCNMB4, KLF12, NR2F6, OSER1, PIP4P2, PLXNA2, PPP4R3A, SLC38A5, SLC7A3, SOX5, U2AF1L4, USP2, VIP, YWHAH, ZBED8

Column: 41537_2024_439_MOESM2_ESM.xlsx-Supplementary_Data_File_S8-Unnamed_1293
Genes (25): APOLD1, BUD23, CALM1, EDN3, GNB5, GNG12, GUCY1A1, MAOA, MCF2L2, NDN, NDUFAF8, NFKBIL1, NOA1, OSGEP, P2RX4, PLXNA4, PYGM, RTL5, SELENOI, SFN, SLC8A1, TIMM21, TRO, WDR83, ZBED11

Column: 41537_2024_439_MOESM2_ESM.xlsx-Supplementary_Data_File_S8-Unnamed_1294
Genes (22): ACKR3, APLN, ARHGAP39, ASB1, CBFA2T3, CEP15, CHST2, INS-IGF2, KIT, LMO2, MAPKBP1, MEST, NOA1, OGDHL, PDE7B, PXDC1, REEP6, SEC14L2, SLC68A1, SRGAP1, VPS9D1, YWHAE

Column: 41537_2024_439_MOESM2_ESM.xlsx-Supplementary_Data_File_S8-Unnamed_1295
Genes (22): CCL14, COLGALT1, CRYM, EFNA2, FAM81A, FZD1, GDAP1L1, IQCK, L1CAM, LYN, MYPOP, NELFA, NSMF, PLXNA3, PODXL, RAB29, RIOX1, SEMA3F, SLC24A3, TLNRD1, TRA, U2AF1L4

Column: 41537_2024_439_MOESM2_ESM.xlsx-Supplementary_Data_File_S8-Unnamed_1296
Genes (26): AGO4, BICRAL, BRINP2, CALN1, CCL15, CCNA1, CFAP126, CYFIP1, EME1, HIKESHI, IGFBP2, IGFBP6, JAKMIP3, MACIR, MERTK, MOCS1, MYH14, NSD3, PIK3R1, RMDN3, SLC24A3, SLC60A1, SRGAP2C, TESC, TRB, ZFYVE16

Column: 41537_2024_439_MOESM2_ESM.xlsx-Supplementary_Data_File_S8-Unnamed_1297
Genes (27): ABRACL, ACD, ARF4, BRINP2, CTNND1, CYFIP1, DLGAP1, ESS2, FAM222A, FAM53B, GABRG1, HIKESHI, IGFBP6, JADE3, JAK3, KANK1, KIAA1549, PCDH8, PPP1R14A, PRAG1, PRDM16, PTPN11, RPS6KL1, SAMTOR, SPON2, TUSC3, ZBTB12

Column: 41537_2024_439_MOESM2_ESM.xlsx-Supplementary_Data_File_S8-Unnamed_1298
Genes (24): AKT3, ANTXR1, CDK4, GABRQ, HIKESHI, HTT, IL17D, KCND3, L3MBTL1, MOCS1, NECTIN2, NME5, NPHP3, PAIP2B, PDE6B, PDE8B, PDE9A, PTGFRN, PTPN6, RAC3, RAMP3, SERTAD4, VPS52, VWA1

Column: 41537_2024_439_MOESM2_ESM.xlsx-Supplementary_Data_File_S8-Unnamed_1299
Genes (29): CACNA1G, CCKBR, CENPV, CNOT9, DEDD2, DIPK1C, EGFR, EIPR1, FAAP100, GPAT4, HENMT1, IL17RB, IL2RB, LANCL2, LRRC73, NCAN, NEXMIF, NOMO1, PI4K2B, PIP4P2, PKNOX2, PRKCA, ROBO1, SCN2B, SLC71A2, TMED3, TMEM268, TMEM74B, TOX

Column: 41537_2024_439_MOESM2_ESM.xlsx-Supplementary_Data_File_S8-Unnamed_1300
Genes (29): ABRAXAS2, AMOT, ANGPTL2, ARHGEF10L, ATF5, BCL11B, CHRDL1, CIDEB, EIF5AL1, EMX2, EPS8, FKBP6, FNDC5, GGH, HSD17B6, MAP4K2, NOTCH3, NPM1, PKNOX2, PRUNE2, PTPRZ1, RASGRF2, RGN, SGCE, SLC46A1, SPRED1, SRC, TMED1, TMEM145

Column: 41537_2024_439_MOESM2_ESM.xlsx-Supplementary_Data_File_S8-Unnamed_1301
Genes (23): CDC6, CDX2, CHMP7, ENTREP2, ETV4, GPR17, MAPK4, MBOAT2, MKRN3, NEURL1, NHSL3, NR2E1, NR2F1, RHBDL1, RHPN1, RIMS2, SLC22A1, SPINT2, STAT1, SYT3, TMEM150B, TRAPPC11, ZEB1

Column: 41537_2024_439_MOESM2_ESM.xlsx-Supplementary_Data_File_S8-Unnamed_1302
Genes (23): FBXO16, GALNT17, GAREM2, HDHD5, LASP1NB, LDHD, LYRM9, MAOA, MCAM, PI4KA, PTPRO, RABIF, SBK1, SLC18B1, SLC22A2, SLC25A33, SLC6A9, SRSF12, TES, TESC, TSPAN6, VIPAS39, WAPL

Column: 41537_2024_439_MOESM2_ESM.xlsx-Supplementary_Data_File_S8-Unnamed_1303
Genes (28): CHMP7, CNEP1R1, COL4A6, CSRP2, DGCR6, DTX1, EMC3, GRB10, HAGHL, HES1, HNRNPD, IQCK, KANSL2, KIAA1549, MASP1, MYO6, PCDHAC1, PPT2, PYGM, SCN1A, SH3BP4, SKIC2, ST8SIA5, TMEM254, UBTD1, UQCC1, VHL, ZSWIM8

Column: 41537_2024_439_MOESM2_ESM.xlsx-Supplementary_Data_File_S8-Unnamed_1304
Genes (23): CDK11B, CDO1, DXO, DZIP1, ELN, ENAH, FAM216A, FAM53B, FCGR3A, HIGD1B, KLC3, LDHD, LHFPL3, PAGR1, PLXNA1, PSMC3, SLC38A3, SLCO5A1, SPX, TM6SF1, TMEM164, WHRN, ZFYVE9

Column: 41537_2024_439_MOESM2_ESM.xlsx-Supplementary_Data_File_S8-Unnamed_1305
Genes (27): ADCY5, ASIC1, B4GALNT1, BST2, COPS9, CRKL, CTNNB1, DSTYK, ETFRF1, FERMT2, GNB2, HENMT1, KANSL2, KLHL32, LCE1D, MARF1, MFSD2A, MRPL45, NCKAP1, PDE4B, PRELID3B, PROM1, PSMC4, RXRG, SELENOI, SLC24A3, SLN

Column: 41537_2024_439_MOESM2_ESM.xlsx-Supplementary_Data_File_S8-Unnamed_1306
Genes (27): APOLD1, C2orf15, COL6A2, CSDC2, DOCK1, DOK1, ECPAS, EIF5AL1, ESR2, GPR17, HAPLN4, IRS1, KIAA0408, LPCAT1, LYPD1, MED6, MRGBP, NCK1, PAXIP1, PGAM2, PRR18, RMDN3, SUGP1, TANGO2, VIPAS39, WWTR1, ZNF248

Column: 41537_2024_439_MOESM2_ESM.xlsx-Supplementary_Data_File_S8-Unnamed_1307
Genes (22): ACAT2, AVPI1, C11orf96, CA4, CRYZ, CXCR4, DZIP1, ELOC, FERMT2, FRRS1L, HSPB6, KCNN1, KIRREL3, LMO1, LRRC73, MPDZ, MTOR, NIFK, PIK3R3, SLC71A1, SPATA13, ZNF540

Column: 41537_2024_439_MOESM2_ESM.xlsx-Supplementary_Data_File_S8-Unnamed_1308
Genes (28): ADGRA3, COLGALT2, COP1, COX14, DEPP1, FAM222B, FRMD3, GSTM5, HEG1, HLA-DRB1, LCK, LDLRAD4, MEX3D, NHSL3, NSD2, PDZRN3, PPP1R3F, PRDM8, PTPRZ1, RAB21, RCAN3, REEP1, RHNO1, SCN2B, SMPD2, SOX17, TLE2, UBALD1

Column: 41537_2024_439_MOESM2_ESM.xlsx-Supplementary_Data_File_S8-Unnamed_1309
Genes (28): ADGRL2, CALD1, DUSP4, EPHB2, FAXDC2, GPR161, GPSM3, IL17RB, ITGB4, KIF3A, LRWD1, MAP3K1, MINDY1, NIPA1, PDE1B, PDE8B, PITX2, SEC31B, SOBP, SPATA21, SPIRE2, STAP1, SUGP1, TENM1, TUBA8, UNC13C, VPS52, WDR54

Column: 41537_2024_439_MOESM2_ESM.xlsx-Supplementary_Data_File_S8-Unnamed_1310
Genes (29): ABCA7, AGFG2, ATP5MF-PTCD1, CCND1, CSPG5, CXCL12, ELOC, FAM241B, FKBP9, GLRB, ICE1, LAMB2, LPCAT1, MAP7, MRGBP, MRPL45, MSANTD3, NEXMIF, NQO1, PAG1, PHLDB1, PPP2R3B, PTDSS1, RBP1, RPL39L, SATB1, SH2B2, SMIM19, SRGAP2B

Column: 41537_2024_439_MOESM2_ESM.xlsx-Supplementary_Data_File_S8-Unnamed_1312
Genes (24): ABCB10, COA6, COL7A1, DTD2, FAM234A, FKBP9, HECTD4, HIC1, ICA1, INTS11, JAK2, LARGE1, LYPD1, NQO1, NUSAP1, PLPP3, PLXNA4, RASL12, SLC38A5, STAC2, TLNRD1, TMEM38A, WAS, ZNF503

Column: 41537_2024_439_MOESM2_ESM.xlsx-Supplementary_Data_File_S8-Unnamed_1313
Genes (25): ADGRL2, ADPRM, AGO4, AKAP6, COX20, ESPL1, FDX2, GPATCH11, KCNJ10, KIF3A, NR2C1, NRARP, NTNG2, PCDH10, PORCN, PRKD1, PTK2, PTPRF, SLC18B1, SMIM11, SOBP, STK32B, TGFB1I1, TGIF2, THAP12

Column: 41537_2024_439_MOESM2_ESM.xlsx-Supplementary_Data_File_S8-Unnamed_1314
Genes (27): BRICD5, CDCA2, CDH13, COL11A2, CYRIA, DGKD, DNMT3L, DOCK10, FKBP4, HCLS1, IFFO1, KANSL2, KIAA1549, KLF12, NKAPD1, NR2F6, PRRT3, RLIG1, RNASE11, RPL39L, SLC27A1, SNCAIP, TMEM254, UTP11, VIP, ZNF655, ZSWIM8

Column: 41537_2024_439_MOESM2_ESM.xlsx-Supplementary_Data_File_S8-Unnamed_1315
Genes (25): AKAP6, ANGPTL4, ARL4C, B3GAT1, BHLHE22, C2orf15, CCN1, CEP76, CHMP7, CMTM4, GCN1, ISLR, KDM1A, LRRC73, MRGBP, PARP3, PLEKHG1, PPP1R3F, RPS6KA5, SEC14L2, SLAMF1, TLNRD1, TRIQK, USP49, YDJC

Column: 41537_2024_439_MOESM2_ESM.xlsx-Supplementary_Data_File_S8-Unnamed_1316
Genes (29): AMN, ARFGEF1, ATP5MK, C1orf21, CCL24, CHGA, E2F2, GCNT2, GOLGA8B, INPP5D, ITGB5, IZUMO4, LAMB1, MCUR1, MIGA2, MRPL57, MYBPC1, PDE4B, PDE8B, PLPPR5, PTP4A3, SEC14L2, SLC12A7, SLC8A1, SMIM11, SPACA6, ST3GAL5, VPS45, ZFP28

Column: 41537_2024_439_MOESM2_ESM.xlsx-Supplementary_Data_File_S8-Unnamed_1317
Genes (27): ALDH7A1, CCL26, CCND1, DTNB, EMC9, FAM53B, FBLN2, GRIK2, HNRNPLL, LAMB2, MCM10, MYPOP, NAGPA, NEURL1B, NOTCH4, PAQR4, PCNX3, PLCL1, RASL12, RNF146, SFT2D3, SGSM1, SLC27A1, SLC9B2, TCL1A, TULP4, ZNF532

Column: 41537_2024_439_MOESM2_ESM.xlsx-Supplementary_Data_File_S8-Unnamed_1319
Genes (29): ABCF1, AJUBA, AP1S2, CDH11, CHST10, DCN, DDAH1, DESI2, DNAJC15, DOC2A, HOXB2, HSPA12A, HSPB6, INS, KCTD8, KIT, LAMC1, MYO6, NIFK, NQO1, OR52E4, PRELID3B, PRTFDC1, PRUNE2, PTPRC, SLC39A12, STMN1, STMP1, TPM2

Column: 41537_2024_439_MOESM2_ESM.xlsx-Supplementary_Data_File_S8-Unnamed_1321
Genes (26): AGO1, AGO4, AJUBA, ARHGAP20, ARMCX2, CEP170, CMBL, CSRP2, CTSL, DEPTOR, EBF4, FAAP100, LASP1NB, LATS1, MAP7D2, MBP, NOTCH1, PPP1R1A, PYGM, SLC6A12, SNX21, ST3GAL5, TLE2, TMEM268, TOP2A, UBASH3B

Column: 41537_2024_439_MOESM2_ESM.xlsx-Supplementary_Data_File_S8-Unnamed_1322
Genes (26): ACSL6, ADAMTS7, ADCY7, ANXA2, BRCA1, CYFIP1, DENND6B, DLL1, DRAM2, ENOSF1, FAM234A, FRS3, GRIA3, IGF2, MRPL45, NEUROD1, PDE8B, PLA2G4B, PYGM, RCC2, SEMA6C, SLC71A2, TLCD5, VIPAS39, WTIP, ZNF367

Column: 41537_2024_439_MOESM2_ESM.xlsx-Supplementary_Data_File_S8-Unnamed_1323
Genes (28): ACKR1, AMN, ATG16L1, CDC5L, FERMT2, IFT22, IL17RD, IL33, KALRN, KPNA6, LIMS2, MRPL45, NELFCD, NFATC1, NR2F1, PDE4B, PPP1R17, RIC3, RNF144A, SASH1, SLC16A2, SLC27A1, SMIM11, SOWAHA, ST3GAL5, TTC9, WWC1, ZFPM2

Column: 41537_2024_439_MOESM2_ESM.xlsx-Supplementary_Data_File_S8-Unnamed_1324
Genes (27): ADD2, AGAP2, AMPD3, ATL1, CAPN1, CDH11, CDK19, COXFA4L2, EMID1, ENO3, EVC, GPRIN1, H1-5, KCNRG, MED6, NUDT1, PIM1, PPP1R26, PRKAR2B, RASL10A, RND1, SEC31B, SETSIP, SFTPA1, SLC41A1, SPC25, WWC1

Column: 41537_2024_439_MOESM2_ESM.xlsx-Supplementary_Data_File_S8-Unnamed_1325
Genes (28): AMIGO1, C6orf141, CCNA1, CISD1, DAGLA, FGF11, FRS3, GRK3, HDHD5, HEG1, HYPK, IZUMO4, KCNIP1, KCTD13, KHK, MSANTD4, MYEF2, PPFIA3, PPP4R3B, PRMT8, RGN, SMARCA1, SMO, SND1, SUGP1, TCP1, TULP4, ZEB2

Column: 41537_2024_439_MOESM2_ESM.xlsx-Supplementary_Data_File_S8-Unnamed_1326
Genes (22): CAMP, CDH10, CIART, DYNLT2B, FZD5, GAREM2, HDAC5, IQCK, KHDRBS3, LMNB1, MAP4K2, MED15, MMP14, PCYOX1L, PPP1R9A, PYGO1, RAB3IP, RPS6KL1, SLC22A15, SPDL1, SUSD4, TREH

Column: 41537_2024_439_MOESM2_ESM.xlsx-Supplementary_Data_File_S8-Unnamed_1327
Genes (26): BORCS7, C9, CACNA2D1, CBX4, CCT5, CHST2, CTBP1, CYP1A2, HID1, IQGAP3, KANK1, LDLRAD4, MAL2, MPDZ, NDP, PACSIN3, PRR3, PSD3, RAPGEF5, RSPH9, SCARB1, SNX30, SPINK8, UNC5B, VPS28, VWF

Column: 41537_2024_439_MOESM2_ESM.xlsx-Supplementary_Data_File_S8-Unnamed_1328
Genes (28): ABHD6, ABL1, ASGR1, BCAR1, CBX4, CCT7, DAXX, DNM3, KCNRG, KHK, KIF4B, KLHDC8A, KLHL14, LIME1, NCAPG, NELFCD, NFKBIL1, NPC2, NR2C2AP, PDE4B, RASL10B, SEC14L2, SIPA1, SLC8A1, SUGP1, TOMM40L, VPS11, ZFHX4

Column: 41537_2024_439_MOESM2_ESM.xlsx-Supplementary_Data_File_S8-Unnamed_1330
Genes (29): ACTR6, AKT1, CLEC2L, CYP2J2, ELOA, FIBIN, FOLH1, G6PD, KYAT3, MAPK11, MCUR1, MIEF2, MRM2, MUC1, NRARP, NSD3, OARD1, OPTN, POLR1H, RHOV, RIMS2, ST8SIA5, TCAF1, TLNRD1, UNC13B, WNT7B, ZEB1, ZNF703, ZSWIM8

Column: 41537_2024_439_MOESM2_ESM.xlsx-Supplementary_Data_File_S8-Unnamed_1331
Genes (23): AMOT, CABLES1, CACNA2D1, CADPS, CADPS2, CLCN6, DRG1, FABP6, FAM234A, IL34, KCNH2, MAD2L1, NMNAT2, PCGF2, SHC2, SLC68A1, SMIM13, SYTL4, TIMM29, TKT, TREH, ZNF25, ZNF273

Column: 41537_2024_439_MOESM2_ESM.xlsx-Supplementary_Data_File_S8-Unnamed_1332
Genes (24): ADAM23, ASIC2, COXFA4L2, CRACDL, DENND6B, DESI1, DIP2C, DLGAP1, EFNA5, FERMT2, FLT1, GRWD1, HNRNPC, HTR5A, NHSL3, NOMO1, NSMCE3, NUPR1, RTN4RL1, SLC12A9, TNFRSF6B, UBD, VPS35, ZNF532

Column: 41537_2024_439_MOESM2_ESM.xlsx-Supplementary_Data_File_S8-Unnamed_1333
Genes (28): ACD, ACVR1B, ADGRL3, ARFGEF3, BRINP3, CIDEB, CRACDL, DOHH, DUSP14, FERMT2, GPR173, HPS6, KCTD7, KDR, LNX1, PDZD2, PKMYT1, PRICKLE4, RIOX1, RPS6KL1, SALL1, SLC71A1, SPRED1, STUB1, TIMM29, TTC28, TTLL1, WDR46

Column: 41537_2024_439_MOESM2_ESM.xlsx-Supplementary_Data_File_S8-Unnamed_1334
Genes (28): ADGRF5, AGPAT4, BEND5, CCDC3, CFAP43, CKMT1B, DACT3, EBF4, FRZB, GSE1, INTS5, KIF3A, LNPK, LRATD1, LRRC4, MAP2K6, MRM2, PDE3A, PEX6, PTPRM, SEC31B, SH3PXD2A, SLC25A10, SLC41A1, SMAD9, SMIM19, VEGFA, VIPAS39

Column: 41537_2024_439_MOESM2_ESM.xlsx-Supplementary_Data_File_S8-Unnamed_1335
Genes (24): ADAMTS15, ADHFE1, CKMT1B, COL16A1, CRK, CYP46A1, EMC9, FBLN2, GIGYF2, MARF1, NECTIN2, NEFH, NTN4, PGM2L1, PLCG2, PLD1, PTPRM, RFX4, SDCBP2, SERPINF1, ST3GAL5, STN1, TRIQK, VPS18

Column: 41537_2024_439_MOESM2_ESM.xlsx-Supplementary_Data_File_S8-Unnamed_1336
Genes (24): AMN, ATP5MGL, DGCR6, EPM2A, FAM234A, FRZB, GUCD1, IKBKG, INAFM2, MRM3, MRPL58, MUL1, PCDH8, RASD2, SHC1, SMIM7, TMEM120B, TMEM132E, TNKS2, TPGS1, TRIM26, UGDH, VIPAS39, ZNF248

Column: 41537_2024_439_MOESM2_ESM.xlsx-Supplementary_Data_File_S8-Unnamed_1337
Genes (33): ANAPC5, BORCS7, C1QL2, CACNA1A, CASKIN2, CEP15, CORO1A, CPT1B, DTD2, ENAH, FAM216A, FLRT3, IL17RD, IMP4, MND1, NELFCD, NR2F1, NUAK1, OLIG2, PAK3, PDE4B, PGF, PILRA, RENBP, SLC16A9, SLC39A12, SYNC, TMEM254, TNC, TPM2, UNC5A, UTP14C, VWA1

Column: 41537_2024_439_MOESM2_ESM.xlsx-Supplementary_Data_File_S8-Unnamed_1339
Genes (27): BORCS7, BRICD5, BST2, C11orf91, CLDN10, EIF2B5, ERG, GALNT17, HACD2, HMSD, KMT2E, LDHD, LRRC75B, MAP3K12, MRM2, MSANTD3, NOA1, OSGEP, PCDH9, PPT2, PRUNE2, PSMB4, RGS16, RITA1, SGTA, USP27X, VPS35

Column: 41537_2024_439_MOESM2_ESM.xlsx-Supplementary_Data_File_S8-Unnamed_1340
Genes (26): A2M, AHNAK2, AMN, BOK, CACNA2D2, CCDC152, DIAPH1, EFCAB14, EMID1, FGF12, FNDC5, GMCL1, IL23A, LDAH, MYRF, NCAM2, NINL, NSMCE3, RGS7, ROM1, SETDB1, SLC46A1, TMEM263, TRIM47, VARS1, WWC1

Column: 41537_2024_439_MOESM2_ESM.xlsx-Supplementary_Data_File_S8-Unnamed_1342
Genes (24): ADD2, ALAS2, C11orf96, CARMIL2, CDT1, DEPP1, FAM216A, GINM1, GUCY1A2, H4C1, HIKESHI, IFT22, LRP2, MBOAT2, MMS19, MREG, MVB12B, PDIA2, PPP1R10, PRRG1, RRAS, THOC1, TMEM86B, YEATS4

Column: 41537_2024_439_MOESM2_ESM.xlsx-Supplementary_Data_File_S8-Unnamed_1344
Genes (29): ABCG2, ADHFE1, BLOC1S4, CCDC8, CCND1, DTX1, EIPR1, EMX2, EPHB2, FBLN2, GFOD1, GFPT2, GUCY1A1, H3C14, LGR4, MMD2, MOCS1, MYBPC1, NQO1, PCDHB14, PGR, RGN, RHOBTB2, SASH1, SLC24A3, SMIM19, TCAF1, TRIM32, VPS33B

Column: 41537_2024_439_MOESM2_ESM.xlsx-Supplementary_Data_File_S8-Unnamed_1345
Genes (31): AP1S2, C11orf96, CHST2, COL1A1, COL4A5, CUL5, DENND6A, DNAJC12, EXOSC2, FAM234A, GDF10, GPR39, LINGO1, MSI1, MSTN, MT1HL1, MTCL2, MYPOP, NMRAL1, NR2E1, PPM1J, RETSAT, SGTB, SHROOM1, SLC3A1, SNAP91, ST3GAL5, SYCE1, TMEM151B, TMEM240, TTLL11

Column: 41537_2024_439_MOESM2_ESM.xlsx-Supplementary_Data_File_S8-Unnamed_1346
Genes (27): ADRA2A, AHDC1, ANTKMT, BAP1, BLOC1S5, CHMP7, DOC2B, DYNC1I1, EHD2, ENAH, FGD3, HDAC3, KCNIP4, LRRC73, MRPL57, OSM, PHB2, PIMREG, RASAL2, RAVER1, RIPOR2, SLC24A3, SRSF12, TMEM121B, UGDH, ZEB1, ZNF532

Column: 41537_2024_439_MOESM2_ESM.xlsx-Supplementary_Data_File_S8-Unnamed_1347
Genes (28): ADCY2, CGREF1, COL4A6, DDTL, DGCR6, GSE1, HACD2, HSD11B1L, LRRC20, MMP15, NFKBIL1, NIPAL2, NLGN4X, NRGN, PCID2, PITPNM2, PLPP1, PML, RAF1, RIOX1, RMDN3, SALL2, SGPP2, SLC39A12, TGFB2, TMEM144, TULP4, TUSC3

Column: 41537_2024_439_MOESM2_ESM.xlsx-Supplementary_Data_File_S8-Unnamed_1349
Genes (28): ADAMTS10, AP5M1, BEND5, BUB1, CDH4, DTX1, EIF2B1, FOXP2, GNAI3, KCTD1, MCF2L, MIMS2, MYDGF, PDE9A, PLD6, PLEKHG6, PODXL, PPP2R1B, PRKCD, RPP25L, SCRT1, SEMA6C, SLC25A27, STK39, TMEM200B, TRAF4, VIPAS39, WEE1

Column: 41537_2024_439_MOESM2_ESM.xlsx-Supplementary_Data_File_S8-Unnamed_1350
Genes (24): ADAM17, ADGRL2, AMOTL2, BTBD8, CASP3, CCDC177, CERS4, CNOT9, COP1, FGFR3, JAG2, MLXIPL, MYEF2, NUB1, PAQR4, POLR1H, SHANK1, SLC7A1, SLC7A10, SYCE1, TCIM, TEN1, WDR83, YTHDF1

Column: 41537_2024_439_MOESM2_ESM.xlsx-Supplementary_Data_File_S8-Unnamed_1352
Genes (28): AIMP2, AMOTL1, ANKS1B, AP5M1, CALD1, CALN1, CAP2, CLCN6, DDX25, DUSP8, GABRB3, IFT22, IRAG1, KYAT3, MAPK3, NCKAP1, NPIPA1, RIDA, RNF2, RTP5, RUBCN, SELENOS, SGCE, SLC68A1, SPINDOC, TNFRSF9, TRO, WFDC2

Column: 41537_2024_439_MOESM2_ESM.xlsx-Supplementary_Data_File_S8-Unnamed_1353
Genes (23): ADGRL3, APBB3, ARFGEF3, BEGAIN, CHADL, CMTR1, DAXX, DDR2, EMX2, FBXL2, FIBIN, MAP4K1, MSANTD3, NAPRT, NRXN1, PCSK6, PPFIA4, STOX1, TFIP11, TNFRSF14, TSKU, USF1, ZBED11

Column: 41537_2024_439_MOESM2_ESM.xlsx-Supplementary_Data_File_S8-Unnamed_1354
Genes (23): AMBRA1, BDH1, CBX4, DCN, EIPR1, ELP6, EMID1, EXO1, FRMD4B, HIKESHI, HMGXB3, KHDRBS1, NFYC, NPIPA1, OSGEP, RAMACL, RUBCN, SFT2D3, SYNJ1, TMEM263, TNIK, TRIM26, TRIM37

Column: 41537_2024_439_MOESM2_ESM.xlsx-Supplementary_Data_File_S8-Unnamed_1355
Genes (27): ATF5, CAMK1G, CIITA, DCN, ELOA, FBXL7, GRAMD1B, HVCN1, KCTD7, LIMCH1, MED24, MID1, MN1, NCR1, PPFIA3, PTCH1, RITA1, RLIG1, SGO1, SH3GL3, SLC9B2, SRRM3, TCIM, TMEM242, TNFSF9, TRNP1, TUB

Column: 41537_2024_439_MOESM2_ESM.xlsx-Supplementary_Data_File_S8-Unnamed_1356
Genes (25): ADGRB1, ANO8, CADM1, CARTPT, DHX30, ENTREP3, GALNT15, HS3ST4, LMO4, MIEF1, MRPL45, MYRF, NELFCD, PLXNA4, PPP1R8, PRELP, PRICKLE2, PUM3, PURA, RMDN3, SHCBP1, SPATA13, SPOUT1, TREH, TUSC3

Column: 41537_2024_439_MOESM2_ESM.xlsx-Supplementary_Data_File_S8-Unnamed_1357
Genes (29): AP1M1, BCAR1, CYP27A1, EDNRB, FAM229B, FAXC, GAREM2, GLT1D1, GPR39, GTF2IRD1, KLF10, LRRC17, MYH11, NAGPA, PFDN4, PNMA3, PTDSS1, PTPRU, RASA3, RASAL2, RIPPLY2, SHROOM3, SMPD3, TBC1D12, TFF1, TPGS2, UBTD1, UNKL, VSNL1

Column: 41537_2024_439_MOESM2_ESM.xlsx-Supplementary_Data_File_S8-Unnamed_1358
Genes (26): ABCG2, AGO4, ATOSB, COA6, DIP2C, ERRFI1, EYA2, KLF4, LDAH, LDB3, MACIR, MAPK10, MUC6, NADK2, NELL2, NEU1, NIFK, OSGEP, PCDH10, PRR11, SEC14L2, SH3PXD2A, SKAP1, SLC12A9, TUBGCP2, WWC1

Column: 41537_2024_439_MOESM2_ESM.xlsx-Supplementary_Data_File_S8-Unnamed_1359
Genes (26): ALPL, AP5M1, AP5Z1, COLGALT2, DESI2, ETFRF1, MLF1, MLXIPL, MRM2, NBEA, NSMCE3, PCYOX1L, PDE8B, PLXNA4, RTL5, SESN3, SF3A1, SHCBP1, SKAP2, SLC25A27, SLC71A2, SLC9B2, SMARCC2, THAP12, THRB, VAC14

Column: 41537_2024_439_MOESM2_ESM.xlsx-Supplementary_Data_File_S8-Unnamed_1360
Genes (25): ANO8, BCAR1, BYSL, CHRDL1, CYP3A7, DEDD2, EMC9, GAB2, HSPB6, IFT22, KMT5B, MAP4K2, NECTIN2, NIPSNAP2, NSMCE3, PDGFRL, PER3, PPP1R16B, RITA1, SDHAF4, SEC31B, SPATA13, SRGAP3, SYTL2, THOC1

Column: 41537_2024_439_MOESM2_ESM.xlsx-Supplementary_Data_File_S8-Unnamed_1361
Genes (24): ANTXR1, CD5, CKMT1B, COL5A3, COQ8B, EFTUD2, HNRNPCL1, IRF6, KDM5D, LRFN4, LRP8, MEIS1, MINDY3, NHSL3, PLK1, PRAM1, PTPRU, PWWP2B, RITA1, SLC30A3, SLC52A2, WDR54, WFDC2, ZBTB7A

Column: 41537_2024_439_MOESM2_ESM.xlsx-Supplementary_Data_File_S8-Unnamed_1362
Genes (28): APC, BEND6, BMP1, C11orf96, DEDD2, DHX16, DIP2C, DTX1, HAS3, HDHD5, KLF15, KNSTRN, LRRC3, MICU3, PLEKHO1, PLPP5, PPP1R15A, PSMB8, RANBP3L, RGCC, RMDN3, S100A1, SDE2, SLC38A3, TAF4, TRAPPC11, VCP, VIPAS39

Column: 41537_2024_439_MOESM2_ESM.xlsx-Supplementary_Data_File_S8-Unnamed_1363
Genes (24): ABCG4, ACD, ASCL1, BCAR1, FCGR2B, FRZB, GNB5, GRAMD2B, ITPR1, KLHL42, MAP4K2, NIPSNAP2, NPFF, PLPP1, PPP1R9A, PRR7, PRRT3, SLC8A1, SRGAP2B, STON2, TBCD, TMEM150C, WASHC5, ZEB1

Column: 41537_2024_439_MOESM2_ESM.xlsx-Supplementary_Data_File_S8-Unnamed_1364
Genes (23): CACHD1, CBLC, DXO, EFNB2, EMID1, GATA2, GNB5, HDHD5, LEF1, MAP6, MFAP3L, NEFH, NTN1, PIMREG, PPP1R9A, PPP2R2D, RAD54L, SLC9B2, SPRN, THBS4, TLE5, VSTM2L, XPNPEP1

Column: 41537_2024_439_MOESM2_ESM.xlsx-Supplementary_Data_File_S8-Unnamed_1365
Genes (24): BCAM, DBNDD1, DLST, EVL, EXOC5, GNAI2, GNAI3, GUCA1A, HES1, INTS13, KMT5C, MINDY3, NME5, NMRAL1, NOMO1, OTX2, RAPGEF5, SLC6A11, SPATA2L, STMP1, TAF6, TMEM131L, TRIP13, ZBTB22

Column: 41537_2024_439_MOESM2_ESM.xlsx-Supplementary_Data_File_S8-Unnamed_1366
Genes (30): CELF6, COL1A1, CTTNBP2NL, DOP1A, EHD2, ELOC, EYA2, FGFR4, GRB2, GTF2F1, GTF2H4, HOPX, KAT5, KCNC4, NAGPA, NKAIN2, NOTCH3, OTX1, PCDH1, PRDM16, SLC8A2, SMO, STON1, TULP4, UST, UTP4, VIP, VIPAS39, WDCP, ZFYVE16

Column: 41537_2024_439_MOESM2_ESM.xlsx-Supplementary_Data_File_S8-Unnamed_1367
Genes (26): ABTB2, AMIGO1, AP5Z1, C2CD5, CA4, CHTF18, DOCK3, EBF4, EIF5AL1, HDHD5, ITGAX, KRT222, LRRC8B, MMP28, MPLKIP, MPP2, NEDD9, RAPGEF5, RNPS1, SLC46A1, SPART, STAT6, TMEFF1, TMEM108, TRAF3IP3, WNK3

Column: 41537_2024_439_MOESM2_ESM.xlsx-Supplementary_Data_File_S8-Unnamed_1369
Genes (23): ACTN2, CCDC71L, CTTNBP2, DZIP1, FAAP100, HAVCR2, HUNK, JCAD, JUN, LRFN4, NRBP1, NTMT1, SKI, SLC16A2, SLC9B2, SMIM7, SPACA6, SPIRE2, SPMIP6, TMEM242, TMEM86B, TNRC6C, TRIM28

Column: 41537_2024_439_MOESM2_ESM.xlsx-Supplementary_Data_File_S8-Unnamed_1370
Genes (25): BCL2L2, CARMIL3, CBX4, CERS4, CHL1, FKBP10, FZD7, GABRB3, IGSF1, LDB2, MCF2L2, MED23, MMP15, MYO5B, NEMP1, NFATC4, NPTXR, PCLO, PDE8B, PDGFRB, POU1F1, REPS2, RHCG, RTL8B, VPS16

Column: 41537_2024_439_MOESM2_ESM.xlsx-Supplementary_Data_File_S8-Unnamed_1371
Genes (24): AAK1, ACD, ACTL6B, ANKRD65, BMF, CADPS, DGCR6, ERBIN, FRRS1L, GUCY1A1, IRS2, KMT5B, L1TD1, PDE4B, PLEKHA6, RB1, SLC29A4, SLC38A3, SYT3, TAF9, TPM2, TRIM17, VIPR1, VWA1

Column: 41537_2024_439_MOESM2_ESM.xlsx-Supplementary_Data_File_S8-Unnamed_1372
Genes (26): ACKR3, BHLHE22, DCTN2, EFNA3, GLIPR2, GOLGA8B, HDHD5, IQCK, KIF18B, MAPKBP1, NFYA, PDGFRB, PDPN, PRKD1, PTK7, RASGRF2, RASL10B, RASSF8, RPL13, RTN4RL2, SLC25A12, SLC9A6, SLC9B2, SOWAHA, TMEM108, YAP1

Column: 41537_2024_439_MOESM2_ESM.xlsx-Supplementary_Data_File_S8-Unnamed_1373
Genes (24): BEND5, BMP7, CIDEB, CLVS2, DNAJC15, FAM216A, FAXDC2, HCFC1, KIAA1755, MAD2L1BP, ME1, MRPL58, NR4A2, NUP58, PDGFRA, PRMT8, RENBP, RHBDL3, RNF144A, RPL23, SDCBP2, SLC71A2, TAF5, TNFRSF4

Column: 41537_2024_439_MOESM2_ESM.xlsx-Supplementary_Data_File_S8-Unnamed_1374
Genes (27): ACD, AR, BORCS7, C1orf21, CFAP126, CGN, DPYSL5, FEM1A, FGF11, FSTL1, ITGB5, ITGBL1, MICALL2, MMP14, PLGRKT, PSMB1, PTDSS1, RERG, RGS4, SAMTOR, SAP30L, SDC1, SENP3, SLC68A1, SYT13, TRRAP, UNC13B

Column: 41537_2024_439_MOESM2_ESM.xlsx-Supplementary_Data_File_S8-Unnamed_1375
Genes (28): A2M, AMOT, ATG101, BCHE, CHEK2, CREBBP, CYFIP1, DCP2, DIRAS2, DYRK1B, EVC, FGFR2, FLRT2, HLA-DRB1, IGFBP6, KCNK12, KIF21A, KLHL42, NUP58, PLPP2, RAB34, RAB40B, SHISA2, SLC7A1, THOC5, TPM2, TRAF4, TREH

Column: 41537_2024_439_MOESM2_ESM.xlsx-Supplementary_Data_File_S8-Unnamed_1376
Genes (26): ABTB2, ALDH7A1, ALKBH6, ANTXR1, ASPHD2, CBX4, CISD1, CYP26A1, FGF11, GJC2, GRK3, HIGD1B, HMGA1, INIP, LRFN4, MINDY3, MPRIP, MXRA8, POLR1C, PTPRD, SH2D4A, SLC9B2, SRGAP3, SRRM4, TP53BP1, TSPAN6

Column: 41537_2024_439_MOESM2_ESM.xlsx-Supplementary_Data_File_S8-Unnamed_1378
Genes (23): BEGAIN, CDK11B, COQ8B, ELOA, FAT4, FUBP1, KCNE5, KIF21A, MARF1, NOP56, PAK5, PARM1, PIN1, PPFIA4, PTGFRN, REEP1, SEC31B, SLC24A3, SOX21, SPMIP4, SRGAP1, STX6, TMEM178A

Column: 41537_2024_439_MOESM2_ESM.xlsx-Supplementary_Data_File_S8-Unnamed_1379
Genes (27): ADGRB3, BDH1, CASKIN2, CCDC85A, CNOT9, DEDD2, FBXL2, ICE1, KCNIP3, MMS19, MTUS1, PCNX1, PPFIA2, PRKD1, PRODH, PTPRM, RCC2, RESF1, SLC46A1, SLC9B2, SMAD2, SPOUT1, STIP1, STOX1, TIMM10B, TLNRD1, UNC13B

Column: 41537_2024_439_MOESM2_ESM.xlsx-Supplementary_Data_File_S8-Unnamed_1380
Genes (26): ABCG2, ABHD17C, AREL1, ARHGEF25, BRIP1, CBARP, CCNA1, CNOT9, FAM149A, ICA1, LCE1E, LIFR, MCM10, NCKAP1, NSD3, POLR2A, PRICKLE2, PSMB7, RAB33A, RCAN1, SAE1, SLC1A1, SLC46A1, SNX21, TDG, ZPR1

Column: 41537_2024_439_MOESM2_ESM.xlsx-Supplementary_Data_File_S8-Unnamed_1381
Genes (28): ABCG2, ADGRL2, ALDH1B1, ATP5MC1, BCAR1, CAPNS1, CDH4, CHRDL1, COBL, CYP46A1, FOSL2, HILPDA, HIPK2, HSPB6, IL17RB, IQSEC3, JAM2, KALRN, LRFN3, PDE4B, PDE8B, PXYLP1, RAB33A, SLC46A1, SLC6A7, SRGAP1, VASH2, ZNF185

Column: 41537_2024_439_MOESM2_ESM.xlsx-Supplementary_Data_File_S8-Unnamed_1382
Genes (23): BORCS7, CAPN1, CCSER2, CPLX2, CRACD, FAM217B, FAM222A, GNG5B, IL34, ISLR, KCND3, LIX1, MORN1, NLK, NXPH3, PDE10A, PORCN, PRPSAP1, RAP1GAP2, SMARCD1, STUM, THOC1, VPS53

Column: 41537_2024_439_MOESM2_ESM.xlsx-Supplementary_Data_File_S8-Unnamed_1383
Genes (26): ABHD17B, ACKR3, AREL1, CCDC86, CCSAP, CMBL, CPTP, DTNB, ERC1, FKBP9, GNG4, KLHL42, MATN3, NLGN4X, OR2AJ1, PLXNB3, PMEPA1, PPM1J, PPP1R14C, PPP1R9A, STMP1, TF, TMEM41B, UBQLN4, VDR, ZNF653

Column: 41537_2024_439_MOESM2_ESM.xlsx-Supplementary_Data_File_S8-Unnamed_1384
Genes (25): AIM2, ANTKMT, CACNA1A, CAV1, CRACD, FAM167A, FRRS1L, FRZB, GAREM2, GLRB, GORASP2, HIGD1B, IRAK2, IRS2, LIMCH1, LRATD1, ME1, NCOA3, NT5E, PPP3CA, PPT2, RETREG1, SPON1, SSTR2, TLNRD1

Column: 41537_2024_439_MOESM2_ESM.xlsx-Supplementary_Data_File_S8-Unnamed_1385
Genes (31): ACD, AMN, ATG16L1, BCAM, CCSAP, CDR2L, CPEB2, DTX4, EEF2, EFS, EHD2, EIF2B2, EIF2S3B, FZD3, GRP, LRRN1, LURAP1L, NEBL, NECTIN2, NRIP1, PAK6, PLPP5, PPT2, RASSF1, RRAGC, SEMA6D, SLC25A27, TRIM3, TUSC3, VPS35L, XXYLT1

Column: 41537_2024_439_MOESM2_ESM.xlsx-Supplementary_Data_File_S8-Unnamed_1386
Genes (26): BORCS7, CAMK4, CCSAP, CLDN5, COL4A6, CRABP2, CRTAC1, DUSP14, ELAVL2, FLRT3, HDAC6, HSPB2, KHDC4, NFKBIB, NUDT10, PARD3, RAB11FIP5, RAPGEFL1, RBSN, RLIG1, SERTAD4, SLC68A1, SRGAP2B, TGIF1, TNFRSF1B, TTC4

Column: 41537_2024_439_MOESM2_ESM.xlsx-Supplementary_Data_File_S8-Unnamed_1387
Genes (26): ABCA4, AMY2B, AREL1, ASIC1, BORA, DACT2, DESI1, DPPA4, GAREM1, GMEB1, LMO7, MICU2, NCOA1, PLCL2, POLR1H, PPP4R3A, PYGO2, SDCBP2, SEC31B, SMARCA1, SNX7, TFAP2C, TSEN34, ULK1, USP27X, ZBED11

Column: 41537_2024_439_MOESM2_ESM.xlsx-Supplementary_Data_File_S8-Unnamed_1388
Genes (30): ACAT2, AVPR1B, BMP7, CAMK2N2, CCNT1, CPXM2, CTTNBP2NL, DGLUCY, DLGAP4, EP300, EXOSC2, FNDC5, ID2, KIF18A, LMO7, MIMS2, MYEF2, NOMO1, RELL1, RTL5, SEC31B, SGSM1, SLC38A3, SMOC1, SRD5A1, SYCE1, TECPR2, TMEM179, TMEM240, UBALD1

Column: 41537_2024_439_MOESM2_ESM.xlsx-Supplementary_Data_File_S8-Unnamed_1389
Genes (22): ACKR1, ADGRB3, ARPP21, CAMK1G, CCP110, COL4A2, DNMT3A, EVC, FBLL1, FBLN2, ICA1, LINGO2, LRR1, MAPK9, MARK4, NOA1, NTN4, PCLO, POU6F1, REPS2, SPR, TANC1

Column: 41537_2024_439_MOESM2_ESM.xlsx-Supplementary_Data_File_S8-Unnamed_1390
Genes (22): AMT, BRICD5, DACT2, DAZAP2, DISP2, GTF2IRD1, IL17RD, KYAT3, LIME1, LRFN3, MAP2, MPST, MTREX, NMI, PPT2, RBP7, RIMBP2, RMP64, SPDYA, TCF20, TMEM151A, VIPAS39

Column: 41537_2024_439_MOESM2_ESM.xlsx-Supplementary_Data_File_S8-Unnamed_1391
Genes (26): ASTN1, ATP5MC3, CERS4, CPXM1, DDTL, DRC5, EVC, GNAZ, GPR153, GTF2A2, JCAD, LDLRAD4, LPCAT1, MAOA, MIMS2, NDFIP1, NOMO1, PPFIA2, SEMA3C, SHISAL1, SLC11A1, SLC25A27, SMAD3, SPMIP6, TAP1, ZBTB17

Column: 41537_2024_439_MOESM2_ESM.xlsx-Supplementary_Data_File_S8-Unnamed_1392
Genes (28): ABCF1, AMN, CACNA2D1, COP1, CPXM1, DHX9, ELOC, GPAT4, GPR173, GSTM5, HNRNPLL, ITGA7, KCNH2, KCNQ3, LONRF2, MAP4K2, MAPT, MFSD2A, MKI67, MYCBP2, NALF2, NDFIP2, PALM3, PDE4B, SFT2D3, TLCD3B, TPM2, TRIM32

Column: 41537_2024_439_MOESM2_ESM.xlsx-Supplementary_Data_File_S8-Unnamed_1393
Genes (24): ADGRL2, ATF3, CARMIL3, CDH11, CELSR2, EHD2, FAM217B, HEYL, IL17RD, IRF7, IRS1, LGR5, MAP3K6, MERTK, PACS1, PEBP4, PLS3, PSMB9, RAB33A, RELL2, RPL39L, SPAG9, TMEM145, TOX3

Column: 41537_2024_439_MOESM2_ESM.xlsx-Supplementary_Data_File_S8-Unnamed_1394
Genes (28): AMN, ANKS1B, BORCS7, C2orf15, CACNA1B, CCNA2, CHADL, CHGB, CLDN10, CSDC2, EPHA3, FDX2, GJC1, HIF1A, KNOP1, LRRC23, MLLT6, MYEF2, NCOR2, NKD1, PDE4A, RCE1, RGS12, SGCE, SMIM19, SVBP, TMEM63B, UBQLN4

Column: 41537_2024_439_MOESM2_ESM.xlsx-Supplementary_Data_File_S8-Unnamed_1395
Genes (24): ABHD6, CALCR, CCND1, CGREF1, CNOT9, COQ8B, CXADR, EHD3, GAREM1, GAREM2, INTS11, L1CAM, MEX3B, MFAP4, NTNG2, NUAK2, RAB26, RAMACL, SKIC2, SMIM11, SMIM20, SNTA1, TRIP4, TSPYL5

Column: 41537_2024_439_MOESM2_ESM.xlsx-Supplementary_Data_File_S8-Unnamed_1396
Genes (27): AFAP1L2, B3GAT2, BORCS7, C1QTNF5, CCDC177, CCN1, CRTAC1, DHRS11, EFS, GAREM1, HEG1, KMT5B, LAMB2, LHFPL3, LRCH2, MAP4K2, MAST1, MOB4, MYBBP1A, NME5, ST8SIA3, STAP2, TBC1D30, TUBB6, ZNF503, ZPR1, ZSWIM8

Column: 41537_2024_439_MOESM2_ESM.xlsx-Supplementary_Data_File_S8-Unnamed_1397
Genes (26): CFAP36, COP1, COQ8B, DAXX, HDHD5, HSD11B1L, ICE1, IFFO1, MAP3K12, MYO5B, NEURL1, NEURL4, OSGEP, PALM2AKAP2, RSPH9, SERPINA3, SMIM15, SMPD3, SSX2IP, SYCE1, THAP12, UNC5B, UTP11, WASHC3, WDR46, ZKSCAN8
